Paper: PMC6710046
Gene lists read by software from the paper's tables and supplementary files (Rummagene). Names were converted to human gene symbols, whatever the organism studied; row order is not kept.

Column: aging-11-102152-s001.docx-0-Gene
Caption: genes of miR-29c-3p were first predicted using a comprehensive tool, miRNet. As shown in **Supplementary Table 4**
Genes (253): RAET1L TMTC3 CBX6 LRP6 C1QTNF6 ULBP2 DSC2 ZFP91 TGIF2 TMEM237 COX7A2L MMS19 MATCAP2 CEP68 TXNDC16 IGFBP1 SCAF11 CDC42 GOLGA7 PPP1R13B COL5A2 ZNF850 KIAA1549 QTMAN TDG MTHFD2 XK TUBB2A LOX PPY DNMT3A P3H1 ITGB1 RAB30 SP1 SNX24 U2SURP ZBTB5 BCL2 KDM6B CNOT6 PDGFRB SAMTOR FGB FAM53C FRK AKT2 DDX21 CCNT2 BBC3 TARBP1 ZNF286A SH3GLB1 WNT4 PDHX ABCE1 MRTFB AGAP1 PLAG1 IRGQ FMNL3 FSCN1 KLHDC3 HDGF NUMB MDM2 TET3 PHLDB2 COL6A2 BCL11A CD276 FOS OIP5 SLC16A1 GARIN1A PRKAB2 LIMS1 CASP8 PPT1 UBE2Q1 SPIN4 PRY2 RCC2 SGK1 WWTR1 COL3A1 ENPP2 CTNNBIP1 FRAT2 COL1A1 MRM3 ID3 BACE1 COL15A1 SURF2 TIAM1 PTEN JUN DENND6A IRF2BP2 TIMM44 REST MORF4L1 SERPINH1 GAPDH CTNND1 RTL6 VEGFA ANKRD13C IFRD1 WHR1 R3HDM4 TNRC18 CD274 NAA40 SIRT1 TRAM2 GLRX3 DCAF12 PPM1D WSB2 HMGCR KMT5C MMP15 MMP24 CAND1 ADAM12 COMMD2 DOT1L TET2 YAE1 DUSP2 PRY CDC23 ENTPD1 SPARC SLC2A14 FAM193A HUWE1 C12orf76 FZD4 TFAP2C TESPA1 EEIG2 RNF138 FGA CCDC117 NASP OTUD4 MXD1 LAMC1 MCL1 COL1A2 SLC29A2 CSRNP2 TRIM72 SPRTN COL4A1 FZD5 RAB11FIP1 MAZ FEM1B FREM2 OTULIN RHBDD1 PSMA2 WDR26 DYNLT1 CREB5 AMFR CALM3 CDV3 HECW1 DNMT3B MMP2 BACH2 FBN1 PTP4A1 AMER1 RAB40C CHIC2 MAPKBP1 COL4A2 METTL15 EMP1 ODAPH BCKDHA CRYBG1 CBX2 GNB4 GAS2L3 CTC1 REL COL21A1 INSIG1 RNF19A COL10A1 TIPRL CDK6 ZNF45 EDC3 SLC30A10 CCNA2 MYCN BFAR KCTD15 FBRS PHACTR2 NKIRAS2 KDM5B DDX6 COLEC10 PPP1R14C GLDN SRSF10 PER1 EREG EPHX2 DICER1 ITGA6 FJX1 ADO MORF4L2 YY2 RPL22 KLF4 ZFPM1 CCDC9B CNBP C21orf91 ZBTB10 BTG2 SOWAHC VHL MIDEAS CDC42SE1 RIOK3 NEDD9 RFX7 SEC31A AKT3 PURG LAMC2 ZBTB34 PIGS CCND2 KLHL28 FGG TMEM132A ASXL2 COL7A1 ISG20L2 HYCC2
